Paper: PMC12227508
Gene lists read by software from the paper's tables and supplementary files (Rummagene). Names were converted to human gene symbols, whatever the organism studied; row order is not kept.

Column: 40291_2025_Article_784.nxml-Table_1-Gene
Genes (20): AKAP9, ANK2, CACNB2, DPP6, DSC2, DSG2, DSP, FLNC, HCN4, KCNH2, KCNJ5, KCNJ8, KCNQ1, LMNA, RYR2, TJP1, TMEM43, TRDN, TRPM4, TRPM7

Column: 40291_2025_Article_784.nxml-Table_1-Gene_1
Genes (23): ABCC9, CACNA2D1, CASQ2, CAV3, CDH2, CTNNA3, DES, GJA1, KCNE1, KCNE2, KCNE3, KCNE5, MYLK2, NKX2-5, NPPA, PKP2, PRKAG2, RANGRF, RBM20, SCN4B, SLMAP, SNTA1, TNNI3

Column: 40291_2025_784_MOESM1_ESM.docx-0-Gene
Genes (44): ABCC9, AKAP9, ANK2, CACNA2D1, CACNB2, CASQ2, CAV3, CDH2, CTNNA3, DES, DPP6, DSC2, DSG2, DSP, FLNC, GJA1, HCN4, KCNE1, KCNE2, KCNE3, KCNE5, KCNH2, KCNJ5, KCNJ8, KCNQ1, LMNA, MYLK2, NPPA, PKP2, PRKAG2, RANGRF, RBM20, RYR2, SCN10A, SCN4B, SCN5A, SLMAP, SNTA1, TJP1, TMEM43, TNNI3, TRDN, TRPM4, TRPM7
